Paper: PMC5524683
Source: Rummagene, which extracts columns of genes from supplementary tables. Genes are given as human symbols even where the study used another organism, and not in the table's order.

Column: 41598_2017_6702_MOESM1_ESM.csv--Protein_1
Caption: Regarding neuroprotective mechanisms after α-synuclein Ab injection, the two most interesting proteins are CFL**1**  Supplementary Dataset
Genes (9): CISD1, MYOG, PRPH2, RTN1, RTN3, TTLL1, VAMP1, VAMP2, VAMP3
